Paper: PMC7982000
Gene lists read by software from the paper's tables and supplementary files (Rummagene). Names were converted to human gene symbols, whatever the organism studied; row order is not kept.

Column: 9656947.f4.docx-0-Unnamed_0
Caption: Supplementary Table 1: seven prognostic genes were selected via univariable and multivariable Cox regression analysis in the GEO dataset. Supplementary Table 2: univariable and multivariable analyses for each clinical feature in the GEO dataset  Click here for additional data file
Genes (7): TPST1 VCAN NDC1 SLC35A3 GMPPA GPC3 NUP50
